Source: Rummagene, which extracts columns of genes from supplementary tables. Genes are given as human symbols even where the study used another organism, and not in the table's order.

Genes (5): BMPR2 GAPDH KDM4C MTO1 PRELID2
Column: fcell-09-647736.nxml--Gene_symbol
Caption: resistance of BC therapy, more and more studies are focusing on addressing this obstacle (**Table 4**)  The dysregulated circRNAs and their values in breast cancer drug resistancePRELID2KDM4CBMPR2GAPDH–MTO1

Genes (8): BCL11A CD44 CXCL10 IGF1R KIF4A MTA1 RASA1 ULK1
Column: fcell-09-647736.nxml--Target_gene_pathway

Paper: PMC7991790
